Gene lists read by software from the paper's tables and supplementary files (Rummagene). Names were converted to human gene symbols, whatever the organism studied; row order is not kept.

Genes (179): DGKG, STRN4, RASGRF1, DNAJB6, POLE, MT-ND4, PALLD, TYK2, TLR1, SLC2A2, GYG1, PEX2, LAS1L, PDGFRA, MAPT, SKOR2, MT-ND6, TWIST1, LIPT1, RAD51, PITX2, MATR3, HSPG2, TSSK6, NDUFA10, TRIM24, RPS25, NSD1, PHGDH, SAMM50, SNTA1, LIG4, NDUFA13, PEX3, PTPRZ1, MYOT, ZNF697, PAX2, PDGFRB, RBM22, NONO, SLC6A3, NEB, KIT, SIRT3, TBC1D22A, TAGLN, HCN3, TIMM9, SAT2, TERF2IP, NFIX, HOXC6, WNT1, KRAS, RAB25, LRP5, HNRNPA1, NBN, TUBB2B, PTEN, SPZ1, SNX32, NRSN1, IFNG, STK36, NAPRT, TMEM63B, NMBR, ZNF114, TRIB1, FUS, USB1, STK32C, SFPQ, TMEM185A, CDC42BPB, RAG2, SMUG1, TCP11L1, PIP5K1A, TFEB, RINT1, ZNF20, CRYAB, SERPINE1, PLXNA3, TGFBR1, SIGLEC10, NDUFB8, FGG, TRIAP1, NDUFS2, ITK, UNC45A, HRG, LPL, SNTB1, PSAP, RAD51B, NOL3, GPI, MAGI3, THAP3, MALT1, RAD50, TKFC, NUB1, PMS2, MST1, PALB2, MSH2, TXNDC11, TSPAN4, MASP2, RAPGEFL1, PATL1, SMAD4, SCGB1A1, RPUSD3, TRPC4, PIK3R1, RAD51C, TSR2, TP53, TNKS, PEX14, SGCG, RGS19, SHH, RDH11, LDHA, IL2, TLR5, DNAJC5, LMNA, SCAMP5, MRPL36, DNASE2B, PSMG1, C9, RTF1, RBL2, STRN, RARA, QPRT, PPOX, RBFOX1, TIAM1, RAG1, NOTCH3, PTPN11, RBBP8, NDUFA2, NTRK3, MLH1, RIT2, GLB1, PRKACG, SDHC, PLTP, PMP22, WAC, IKBKG, ZNF668, SIRT2, TMED2, UPF2, SNRPD3, PRIM1, PMF1, RET, VIP, RPP25, MT-ND5, NDUFA12, ZNF490, GRB10, TNFSF15
Column: MGG3-8-e1456-s001.xlsx-Table_S3-Unnamed_14
Caption: internal control. The primer sequences used in the qRT‐PCR assay are listed in Table **S17**  Table S1‐S18  Click here for additional data file

Genes (164): SUGP1, SLC22A3, SNTG1, TCEANC2, TH, CIMAP3, KIF7, USH1C, MT-ND1, TTLL5, RCN3, ELP6, PML, MAPT, FCGR3A, SORBS2, PIK3CA, NEUROD1, ZNF490, PTPN11, MT-ND6, PDGFRB, RAD50, TKT, MEA1, TP53, PLCD3, PRMT8, ITGA1, POLD1, THBD, NDUFS4, HOXB1, SMUG1, IGSF10, GYS1, STAT4, HMBS, TWIST1, RBBP5, TNR, SUMF1, NPR2, GLT8D1, STXBP4, TGFBR1, TLR10, TNFRSF25, NDUFA13, ZNF592, WNT3A, PLCG2, PKP1, SERPINF2, NAT2, DYSF, TINF2, RRN3, NDUFA10, RIT1, TBCE, MASP2, KLKB1, PSD3, HK1, RUNX1T1, RET, TRIM27, TRAPPC4, SMARCA4, RRM2B, SLITRK1, RPS20, HSD11B1, LDHB, RBM22, TRMT112, ZACN, SIRT3, RAD51C, TFE3, VPS33A, NDUFA2, PMS1, NRAS, UFD1, PLAGL1, NDUFA12, ZKSCAN5, CTDSP2, TRAF3, RAPGEFL1, SOX10, RSRC2, RARA, PSEN1, PEX5, SDHC, SMAD4, NMBR, NDP, WNT1, RBM33, TXNDC11, RDH11, POLE, TARS2, HAND2, STK36, CDK5RAP2, SCAMP2, TIAM1, WBP2NL, VTA1, MET, RAD51, POC1A, GDNF, ZNF564, REV3L, RAD51B, MBL2, TOP2A, LMNB2, ZNF35, SNRPD3, IL23A, LRP1, RAD51D, MESD, OPTN, MSH6, ZNF114, MT-ND5, NTRK1, TKFC, UROD, SLC41A3, TSHZ3, PCSK2, PEX26, ITCH, NCOA4, ZNF23, SAT2, MALT1, SMAD6, SBNO2, KRAS, MIOX, TPR, MATR3, COXFA4, SLTM, RAG2, MLH3, THAP3, NEB, NPFF, SCHIP1, SACS, HSPB1, PAX3, EIF3D
Column: MGG3-8-e1456-s001.xlsx-Table_S3-Unnamed_15
Caption: internal control. The primer sequences used in the qRT‐PCR assay are listed in Table **S17**  Table S1‐S18  Click here for additional data file

Genes (139): TSPAN12, MATN3, RELL2, HMGA2, PEX3, NDUFA12, SNX17, SMAD4, TSSK6, RAP1GAP, PTEN, NRAS, NUP214, SDHC, ATP5MK, RUNX1, SPTA1, SUSD3, PFN1, ZNF564, NR1H2, NPFFR1, MSH2, FHL1, MAP3K14, PSRC1, PAX7, TYK2, THRA, IL12A, ZNF114, SPOCK1, NFKBIA, TMEM183A, OPTN, RAD51C, WT1, TP53, LDHA, NDUFA2, PDGFRA, CHRNA1, RAPGEFL1, TRMT112, PSD3, LAMA1, TMEM161A, GSDMB, SMAD6, SUFU, SMARCA5, IL23R, STAT5B, PDGFRB, PPP4R1, DALRD3, UROS, TOR1AIP1, POLE, SLC30A4, SCARB2, MUTYH, TXNDC11, PMS2, UGGT1, WDR20, TOMM40, PRKAR1A, WNT3A, UCHL1, PRSS23, TERF2IP, SERPING1, RARA, REST, SLCO4A1, REV3L, RAD51, SMIM3, PEX6, MASP2, RUNX2, ENAH, PTDSS1, NCAPD2, LITAF, SNTG1, FAN1, NDUFA13, HS3ST2, RRN3, INCENP, HSPB3, RET, HSD3B1, TFEB, TPR, NDUFA9, PACC1, NEFL, SMARCA4, SUMO3, MT-ND6, GP6, SLAMF6, MATR3, GPATCH4, VPS45, HOXA7, VEGFB, VEGFA, MIOX, BUD23, RNH1, LIPT1, RER1, SPIRE2, MET, TRMT61A, NTRK3, ZNF365, SCAMP3, PML, SPRN, NDUFS8, KNG1, SNAPC1, RRM1, NBN, AFDN, LRP1, NDUFA10, TRIM33, TFG, MT-ND2, PALB2, RAD51D, UIMC1, TUBB2B
Column: MGG3-8-e1456-s001.xlsx-Table_S3-Unnamed_16
Caption: internal control. The primer sequences used in the qRT‐PCR assay are listed in Table **S17**  Table S1‐S18  Click here for additional data file

Genes (118): NCOA4, MMP13, ZBTB16, MYLK2, NOTCH3, TMED2, LPA, TGFBR1, THAP3, SNAPC1, XRCC2, RAD51D, NDUFA12, WT1, MALT1, REST, WAS, PDGFRA, CHRNE, MT-ND1, TRIM8, SFRP4, RAPSN, SIGLEC10, PMS1, TOR3A, REV3L, LRBA, RAD51C, NDUFA13, PRCC, PTGER4, PYCR1, SMARCB1, TYK2, TMTC3, LDHB, MITF, MRE11, PSAP, VIP, TTLL7, STRN4, PTGDS, STRADA, COXFA4, GSDMB, PDGFRB, ENSA, RPGR, TRIM27, PTPN11, IL2RA, TP53, ZGPAT, IGFBP3, WNT1, TUBB3, NDUFV2, NRTN, DES, PRKAR1A, UIMC1, SULF2, SKIC3, HTR5A, ZBTB7B, OPRM1, TAX1BP3, NDUFA10, SHH, TOMM40, NDUFA9, SUZ12, YIF1A, SLX4, RUNX1T1, MIOX, NDUFA2, ING1, RET, TAGLN3, SPZ1, PTEN, DYNLT2B, RAPGEFL1, SCARB2, POLD1, SBNO2, MT-ND3, PRAG1, PPP2R2A, SQSTM1, OPTN, TWIST1, NPY, SRSF9, SGCA, HSPB8, SIRT3, STMN3, RMDN3, NANS, MSH6, TFE3, SERINC1, NDUFAF5, PEX5, IL12B, LMNA, VEGFB, GDF5, HABP2, IKZF1, NOL3, FLNC, SAMM50, PON1
Column: MGG3-8-e1456-s001.xlsx-Table_S3-Unnamed_17
Caption: internal control. The primer sequences used in the qRT‐PCR assay are listed in Table **S17**  Table S1‐S18  Click here for additional data file

Genes (106): MYD88, PICALM, THAP3, SFRP4, RXFP3, OPTN, IRF8, ZNF611, STRADA, HABP2, WRN, NDUFA12, VPS37C, ORM1, HGFAC, PRAG1, RTF1, KLHL41, NT5C, STAT5B, PTPN11, MT-ND2, TSSK1B, PDIA2, STK4, PMS2, TOR3A, CTNND2, UBE2L6, REV3L, SDHC, NAPRT, RAD51D, TAF15, UBXN1, MAP3K14, MITF, PRKACA, WIPF1, PLAGL1, RAPGEFL1, WNT3A, RET, LIPT1, KCNH4, SH2D1A, SCAMP2, POMC, NDUFA2, SURF1, MUTYH, NDUFS1, SERPINA1, PON1, MLH1, RBM22, PEX6, NEU1, TARDBP, ZNF687, WT1, VIP, CAVIN1, TBCE, NDUFA9, SIX4, TOP2A, PALB2, MS4A2, DGKD, NDUFAF2, RARA, NDUFA13, PML, VPS28, SHH, TYK2, UBE2T, FAM161A, SAT2, MT-ND4, SMARCA4, PON2, VPS33A, UGT1A1, MYC, TJP1, RPS20, MMP9, IL12RB2, RAD51B, SGCB, SMARCE1, PDGFRB, TP53, POLE, COXFA4, NR1H2, TMC5, IGFBP5, ZBTB7B, LMNB2, TRAPPC4, SMAD4, TFEB, GDF6
Column: MGG3-8-e1456-s001.xlsx-Table_S3-Unnamed_18
Caption: internal control. The primer sequences used in the qRT‐PCR assay are listed in Table **S17**  Table S1‐S18  Click here for additional data file

Genes (91): WRN, SPIRE2, SGMS1, NFKBIA, RARA, REV3L, TSPAN12, PON2, PON1, SIGLEC10, SCAMP3, HGFAC, NT5C2, PDHA1, SH2D1A, NABP2, ISG15, HPN, WIPI1, SLC22A1, PMS1, PYGM, SLC41A3, MSH2, SP110, NDUFA2, NMNAT1, MT-ND5, DMD, SFPQ, RRN3, LAMA2, PTPRJ, ZNF23, NDUFS3, TFE3, NDUFAF5, RELL2, PPP2R2A, TGFBR1, TYK2, TOMM40, GREM1, SMC1A, UXS1, SHH, ZNF611, SERPING1, MT-ND1, PPOX, TTN, TPK1, MATR3, MT-ND3, SERPINA1, PPP1R15B, PRKCD, PRKAR1A, RUNX1, RBBP8, TTLL7, MLANA, ZAP70, STAT5B, PSEN1, LRIT2, PSD3, NDUFA9, NONO, DARS2, RET, NOS1, IL2, SCRT1, SMARCAL1, SLC30A4, SGCD, NDUFA13, POMGNT1, UPF2, PML, CCN5, NDUFAF2, POLD1, VPS45, SULF2, COXFA4, TICAM1, KLKB1, SAT2, FAM3A
Column: MGG3-8-e1456-s001.xlsx-Table_S3-Unnamed_19
Caption: internal control. The primer sequences used in the qRT‐PCR assay are listed in Table **S17**  Table S1‐S18  Click here for additional data file

Genes (80): WNT1, TFEB, DCTN3, STAT5B, ZFPL1, SQSTM1, TLR3, MYF6, SAT2, USP25, DNAJB6, NDUFAF5, SGCG, PAPPA, SPARC, NDUFS1, NOD2, TFPI2, RUNX1, PRKAR1A, NDUFA9, TOP2A, OGDHL, SMAD4, TMEM67, NDUFAF2, MIER1, RAB3IL1, REST, PON2, LAT, RUNX1T1, COXFA4, PSEN1, TRAPPC4, PTEN, IL23A, MT-ND4, SPZ1, NDUFA2, STAT2, TGFBR1, NRTN, PMS2, STMN3, HPN, SLAMF6, RAPGEFL1, RAD50, MC1R, SDHA, SERPING1, SELP, PER3, SMARCAL1, UBE2Q1, MT-ND2, POLE, NLRX1, SCARB2, MSH6, MT-ND6, SERINC1, TOMM7, LDB3, SRSF9, PTPN11, SERPINE1, FAT1, LIG4, SMPD3, HRG, VCP, TREX2, PIK3CD, MYD88, SMARCA4, NDUFS4, SMUG1, RAD51B
Column: MGG3-8-e1456-s001.xlsx-Table_S3-Unnamed_20
Caption: internal control. The primer sequences used in the qRT‐PCR assay are listed in Table **S17**  Table S1‐S18  Click here for additional data file

Genes (73): SGSM2, TSPAN12, TYK2, SMUG1, VTA1, RET, TLR5, NDUFS1, NPM1, RAD51, SH2B3, HRG, NDUFA9, PDE8A, DST, NEB, PKLR, TLCD4, TTLL7, FBXL17, TCAP, NTRK3, NDUFAF2, RARA, STK11, UQCR10, ZBTB16, STK4, KLKB1, SLC22A1, TARDBP, ZNF639, POLD1, LEP, PSEN1, UCN, ZAP70, PTGDS, REV3L, SUSD3, IL23R, NDUFS8, SURF1, PIK3CD, SMAD4, SPHK2, MT-ND5, RUNX1T1, NFKBIA, SERPINF2, TGFBR1, TCF3, PRKCD, MLH1, PTPN11, NDUFS3, SQSTM1, SMARCA4, PIK3R1, LITAF, MEN1, SH2D1A, LMAN1, SMARCA5, STMN3, WNT3A, DPP4, MUC20, NDUFAF5, PRAG1, NDUFS2, NDUFA10, MT-ND3
Column: MGG3-8-e1456-s001.xlsx-Table_S3-Unnamed_21
Caption: internal control. The primer sequences used in the qRT‐PCR assay are listed in Table **S17**  Table S1‐S18  Click here for additional data file

Genes (64): SQSTM1, TTN, VIP, PMF1, NDUFAF2, MSTN, STRADB, KLKB1, SLC25A1, GDNF, VPS28, RAPGEFL1, SIGLEC10, RANBP2, TICAM1, MT-ND4, MRE11, MT-ND6, NPHP3, MCFD2, NDUFS2, NDUFV1, LEPR, TP53, MLH3, NDUFAF5, RUNX1, PALB2, SAT2, RAD51C, TSPAN12, NDUFS1, SSX2, THAP3, SLC5A1, NDUFA12, MUTYH, RARA, PLCG2, NDUFS3, UGGT1, TBK1, WNT1, DYSF, POLE, TRAF3, SPANXN3, NDUFS4, PDE8B, PIK3R1, SH2D1A, PAPOLG, TGFBR1, SFMBT1, SNX17, KNG1, FAM3A, UROD, ZBTB16, TARDBP, OPTN, IL2RA, TFE3, SP110
Column: MGG3-8-e1456-s001.xlsx-Table_S3-Unnamed_22
Caption: internal control. The primer sequences used in the qRT‐PCR assay are listed in Table **S17**  Table S1‐S18  Click here for additional data file

Genes (60): GPHN, STAT2, SH2D1A, TLR3, MT-ND5, TFE3, ESYT1, TGFBR1, NONO, MRE11, FAP, SMAD4, WNT3A, NDUFA13, SMARCA4, PLCG2, WNT1, PFN1, XIAP, NBN, RAD51D, PALLD, TARDBP, PIK3CD, NDUFS1, NDUFS8, STAT5B, SP110, KLF4, KNG1, POLR3G, MYOT, NDUFA10, TBK1, SUOX, STAT4, SUZ12, NDUFS4, NDUFS3, PTGDS, SNX32, TMEM63A, PDGFRA, RUNX1, WNK1, PRDX5, NDUFV2, RARA, RUNX1T1, TMC5, VIP, MSH2, VPS37C, UROS, LMAN1, ZNF23, REV3L, TTR, NDUFAF5, MST1
Column: MGG3-8-e1456-s001.xlsx-Table_S3-Unnamed_23
Caption: internal control. The primer sequences used in the qRT‐PCR assay are listed in Table **S17**  Table S1‐S18  Click here for additional data file

Genes (55): PIK3R1, NDUFA12, NDUFS4, TFE3, RUNX1T1, FHL2, VCP, PALB2, PAX3, RERE, SCAMP5, RELL2, NDUFS1, LPA, MT-ND6, MS4A2, TTLL7, TCF3, NEB, LMAN1, NDUFA2, TBK1, FHL1, RAPGEFL1, SQSTM1, SPIRE2, NDUFV1, PDHA1, TARS2, NEK8, ZNF611, OFD1, WT1, PTPRJ, SUGP1, TREX2, TAF15, ZBTB16, WNT3A, PDGFRB, UPK3A, HOMER3, RGL1, TTR, RET, WAS, MSH6, STAT2, STAT5B, NDUFS8, SH2D1A, NDUFS3, TLR5, TFEB, SLAMF6
Column: MGG3-8-e1456-s001.xlsx-Table_S3-Unnamed_24
Caption: internal control. The primer sequences used in the qRT‐PCR assay are listed in Table **S17**  Table S1‐S18  Click here for additional data file

Genes (51): WIPF1, PLCG2, KCTD15, LPA, FLNC, TRAF3, NEFL, VCP, TMEM156, MCFD2, REST, TYMP, TFEB, TCF12, PALLD, SH2D1A, PAX7, REV3L, NDUFV2, PTEN, TAGLN, NDUFA13, NDUFV1, VEPH1, RUNX1T1, NDUFS8, TGFBR1, SMAD4, NABP2, SDHA, RPAIN, NMBR, FXYD1, RIT1, UPP2, TTR, TARDBP, VPS28, TREX2, COXFA4, WAS, PHGDH, ZBTB16, SP110, ZNF23, NDUFA10, MUTYH, PPT1, NDUFS3, NDUFS4, STMN3
Column: MGG3-8-e1456-s001.xlsx-Table_S3-Unnamed_25
Caption: internal control. The primer sequences used in the qRT‐PCR assay are listed in Table **S17**  Table S1‐S18  Click here for additional data file

Genes (44): WIPF1, KLHL20, TGFBR2, NDUFA9, TFE3, PLCG2, RPL41, MCFD2, NOG, TMBIM6, NDUFS8, SP110, NDUFV2, STAT5B, UIMC1, NLRP3, SCAMP5, TGFBR1, ISCU, PTPN22, NDUFS4, WT1, NDUFV1, SDHA, NDUFA12, BUD23, NDUFA2, PDHA1, SAT2, TBX21, PER3, TNNT1, VPS37C, NPC2, G6PD, RPS6KA4, WAS, RANBP2, VCP, PDGFRA, ZNF35, NTRK3, TP53, ZAP70
Column: MGG3-8-e1456-s001.xlsx-Table_S3-Unnamed_26
Caption: internal control. The primer sequences used in the qRT‐PCR assay are listed in Table **S17**  Table S1‐S18  Click here for additional data file

Genes (39): PALB2, RET, ZNF346, PDHA1, PIK3CA, NDUFS8, POLE, TKT, ZAP70, NDUFA13, TFEB, XIAP, TCF3, YIF1A, NDUFV1, UCN, COXFA4, PRKCD, PRKN, KRTAP2-4, SFPQ, PMS1, SLAMF6, NDUFAF5, RRM2B, SDHA, TREX2, SIGLEC10, GLYCTK, STAT5B, NDUFV2, RPL37, NHSL3, TPM2, ORM1, WIPF1, VIP, NPHP3, NLRP3
Column: MGG3-8-e1456-s001.xlsx-Table_S3-Unnamed_27
Caption: internal control. The primer sequences used in the qRT‐PCR assay are listed in Table **S17**  Table S1‐S18  Click here for additional data file

Genes (37): SDHAF2, NDUFV1, NDUFA2, NDUFA9, PPT1, ORM1, SFMBT1, TSSK6, TYK2, PMS1, PRNP, NDUFS1, SLITRK1, OSM, NDUFV2, SMAD4, ZAP70, SAT2, SYNE2, GLYR1, RPP25L, UNC119, WT1, PTEN, UIMC1, TPM3, MIIP, TET2, KLHL41, PAX6, TGFBR1, RUNX2, PARK7, PF4, NPC2, PMS2, ZNF687
Column: MGG3-8-e1456-s001.xlsx-Table_S3-Unnamed_28
Caption: internal control. The primer sequences used in the qRT‐PCR assay are listed in Table **S17**  Table S1‐S18  Click here for additional data file

Genes (28): SMO, LAMA2, SYNE2, PRNP, ZBTB46, SP110, NDUFV2, PDHA1, TTN, ZNF23, SFPQ, PF4, SDHA, POLD1, COXFA4, SMARCA4, PMS2, PROC, ZBTB16, WNT2B, STAT4, SDF2L1, WAS, INCA1, PCSK2, NDUFS2, MKLN1, NDUFAF5
Column: MGG3-8-e1456-s001.xlsx-Table_S3-Unnamed_29
Caption: internal control. The primer sequences used in the qRT‐PCR assay are listed in Table **S17**  Table S1‐S18  Click here for additional data file

Genes (29): ZNF346, PDHA1, SMARCB1, PPT1, SDHAF2, PINK1, SUGP1, PPP2R5B, ZNF646, SPIRE2, NDUFA9, NDUFS3, NDUFS1, RPL41, PHKA2, STAT5B, TAX1BP3, PROC, LDB3, WIPF1, THOC5, VCP, POLE, POLD3, MMADHC, PROCR, SYNE2, SMAD4, INTS1
Column: MGG3-8-e1456-s001.xlsx-Table_S3-Unnamed_30
Caption: internal control. The primer sequences used in the qRT‐PCR assay are listed in Table **S17**  Table S1‐S18  Click here for additional data file

Genes (26): SMARCA5, MTFR2, NDUFAF2, PTEN, NDUFS2, TAL1, PYCARD, PRNP, INTS7, PPT1, TCTN1, XIAP, PHKG2, SYNE2, SMARCE1, TAGLN, POLE, NDUFS4, RAD50, STMN3, SDHA, PHKA2, ZAP70, PROCR, RYR1, LITAF
Column: MGG3-8-e1456-s001.xlsx-Table_S3-Unnamed_31
Caption: internal control. The primer sequences used in the qRT‐PCR assay are listed in Table **S17**  Table S1‐S18  Click here for additional data file

Genes (23): MSTN, TJP1, SSX2, NDUFS3, REST, SMC1A, PHKG2, TCF3, PYCARD, TBX21, MTR, SGCA, PPT1, SDHAF2, SCO2, PYDC1, ITGA7, NDUFS8, RET, SDHA, NDUFAF5, ZNF668, TP53
Column: MGG3-8-e1456-s001.xlsx-Table_S3-Unnamed_32
Caption: internal control. The primer sequences used in the qRT‐PCR assay are listed in Table **S17**  Table S1‐S18  Click here for additional data file

Genes (24): RPS20, PTGDS, SDHAF2, SYNE2, NDUFS1, SERPINA1, NDUFB4, SLC6A3, SCO2, PPT1, TKT, SUZ12, PYDC1, TPK1, STAG3, SGCB, RET, VIP, TET2, NDUFS4, NDUFV1, ITGAD, MYH7, SDHA
Column: MGG3-8-e1456-s001.xlsx-Table_S3-Unnamed_33
Caption: internal control. The primer sequences used in the qRT‐PCR assay are listed in Table **S17**  Table S1‐S18  Click here for additional data file

Genes (22): NDUFS2, SGCD, SDHA, TGFBR1, SAT2, SYNE2, NDUFS8, NDUFV2, TAF15, SCO2, SERPINE1, TSSK6, NEBL, SERPINA1, WT1, STAT2, PTGFR, ITGAL, SIGLEC10, SDHAF2, MYOT, TXNRD1
Column: MGG3-8-e1456-s001.xlsx-Table_S3-Unnamed_34
Caption: internal control. The primer sequences used in the qRT‐PCR assay are listed in Table **S17**  Table S1‐S18  Click here for additional data file

Genes (21): ZBTB16, SFPQ, NDUFV1, ZNF23, TMED9, TMEM205, NDUFS3, TBL2, RAPGEFL1, SYNE2, NEB, SERPINF2, SMARCA4, ITGAM, SDHA, NUB1, NEU1, SGCG, TCF12, SERPINE1, ZBTB46
Column: MGG3-8-e1456-s001.xlsx-Table_S3-Unnamed_35
Caption: internal control. The primer sequences used in the qRT‐PCR assay are listed in Table **S17**  Table S1‐S18  Click here for additional data file

Genes (17): PDHA1, TFE3, POC1A, ITGAX, NDUFS4, SPIRE2, SDHAF2, TBL2, TWIST2, NEFL, SURF4, SMAD4, NDUFV2, REV3L, SLC22A11, SERPINF2, ZNF646
Column: MGG3-8-e1456-s001.xlsx-Table_S3-Unnamed_36
Caption: internal control. The primer sequences used in the qRT‐PCR assay are listed in Table **S17**  Table S1‐S18  Click here for additional data file

Genes (15): REXO2, STMN3, NDUFS8, WAS, PPP4R1, TFEB, STK11, SYNE2, NEU1, ITGB2, NPC2, TMED4, SNTG1, SDHA, SURF4
Column: MGG3-8-e1456-s001.xlsx-Table_S3-Unnamed_37
Caption: internal control. The primer sequences used in the qRT‐PCR assay are listed in Table **S17**  Table S1‐S18  Click here for additional data file

Genes (15): TGFBR1, STRADB, NPHP3, SPRR1A, SURF1, PDHA1, WIPF1, TMED9, PSMB10, RNF123, MAGI2, NDUFV1, TMED4, TP53, TBL2
Column: MGG3-8-e1456-s001.xlsx-Table_S3-Unnamed_38
Caption: internal control. The primer sequences used in the qRT‐PCR assay are listed in Table **S17**  Table S1‐S18  Click here for additional data file

Genes (13): PHKA2, TFE3, TGFBR2, TMED9, TCAP, ZAP70, NDUFV2, MAGI3, UGGT1, UCN, PSMG1, TPM4, OSM
Column: MGG3-8-e1456-s001.xlsx-Table_S3-Unnamed_39
Caption: internal control. The primer sequences used in the qRT‐PCR assay are listed in Table **S17**  Table S1‐S18  Click here for additional data file

Genes (11): NEU1, TFEB, UGGT1, PLEC, UPK3A, PHKB, YWHAE, TREX2, TNNT1, PSMG3, MYO6
Column: MGG3-8-e1456-s001.xlsx-Table_S3-Unnamed_40
Caption: internal control. The primer sequences used in the qRT‐PCR assay are listed in Table **S17**  Table S1‐S18  Click here for additional data file

Genes (9): TPM2, TRMT10A, MYOF, PDHA1, PRNP, VIP, TOR3A, TGFBR1, PHKG2
Column: MGG3-8-e1456-s001.xlsx-Table_S3-Unnamed_41
Caption: internal control. The primer sequences used in the qRT‐PCR assay are listed in Table **S17**  Table S1‐S18  Click here for additional data file

Genes (9): SCO2, PRPS1, PHKA2, NRG1, TGFBR2, TPM3, TSSK1B, WT1, UBAC1
Column: MGG3-8-e1456-s001.xlsx-Table_S3-Unnamed_42
Caption: internal control. The primer sequences used in the qRT‐PCR assay are listed in Table **S17**  Table S1‐S18  Click here for additional data file

Genes (8): ZNF23, PHKB, SDHA, RPL41, WIPI1, ZNF639, TTN, NT5E
Column: MGG3-8-e1456-s001.xlsx-Table_S3-Unnamed_43
Caption: internal control. The primer sequences used in the qRT‐PCR assay are listed in Table **S17**  Table S1‐S18  Click here for additional data file

Genes (6): PAM, RYR1, SURF1, PHKG2, WNK1, WNT10B
Column: MGG3-8-e1456-s001.xlsx-Table_S3-Unnamed_44
Caption: internal control. The primer sequences used in the qRT‐PCR assay are listed in Table **S17**  Table S1‐S18  Click here for additional data file

Genes (5): SCO2, ZKSCAN5, ZNF136, PDE11A, SETD1A
Column: MGG3-8-e1456-s001.xlsx-Table_S3-Unnamed_45
Caption: internal control. The primer sequences used in the qRT‐PCR assay are listed in Table **S17**  Table S1‐S18  Click here for additional data file

Genes (5): SDHA, SGCA, PDE1C, ZNF20, ZNF23
Column: MGG3-8-e1456-s001.xlsx-Table_S3-Unnamed_46
Caption: internal control. The primer sequences used in the qRT‐PCR assay are listed in Table **S17**  Table S1‐S18  Click here for additional data file

Genes (1080): MAN2B2, HMGA1, LIMS1, FTH1, ACIN1, PRKAG2, ANTXR2, KLK3, IL2RA, DDX39B, BUD13, ITGB1BP1, ITSN2, STX17, FRMD6, DMAC2L, APOA1, DXO, FOXQ1, ELMO1, RFLNA, FKBPL, BST1, FYTTD1, INTS1, EIF3D, H2BC5, LHCGR, DBH, BLZF1, GLYCTK, CLEC7A, NCKAP5, MED13L, CDH2, IL12A, BAG4, HAT1, KIF22, DLG2, HOXC11, HMG20B, P4HA2, ATP6V1F, ACTA2, LMTK1, BRINP1, ADAR, TACC1, IQSEC1, PBRM1, PABPC4, EGFR, PPP3CA, ADCY10, EIF5A, CTNNBL1, PSMB8, DHX37, ARCN1, SLC39A7, GPX3, ICOS, AGER, HOXD9, ATRNL1, GCAT, SULT1A1, CYB5R3, BLCAP, POLA2, MAP4K2, ASIC2, ARL15, ATP1B1, BDNF, ATF7IP, ADAP1, ACOT13, MSH2, ARMC8, DGKD, ACACA, IFIT2, UFC1, PHF5A, SYNRG, STX1A, CSF2, HLA-G, CYP1A2, BIN1, KIDINS220, CLTB, BLM, ADK, MYO6, NFKBIA, CYP2C18, CSF2RB, NAP1L4, CARD8, CYP2C19, DDX41, MRPL52, ATP13A2, ACAT2, DYRK1A, EPS8, ALDH5A1, RNF41, BMP4, ITGA8, ICAM5, ADARB2, RAB3IL1, CCNC, GMPR, PICK1, PHGDH, CCDC158, NFASC, KLHL20, ENTPD7, CCL5, EIF2B5, ARFIP1, COX5A, PPT2, STX1B, LYPLA2, EDA, KIAA1671, EML4, ERCC4, FKBP2, GLG1, DNAJB8, TAP1, ATF2, MDK, CCDC57, LTA, ITIH1, NAA25, AGXT2, AHCYL2, APOA5, PMPCA, ADORA2A, CDKL1, DOCK6, FDXACB1, PRAM1, SIN3A, ABLIM1, CABP1, CRELD2, LMAN2, CENPC, ERAP1, CEP72, HMGCL, AMPD2, PRRC2A, CDK9, ARAP1, FBH1, ELK4, BAD, DGKH, APOC3, COPS7B, BAZ2A, CUTA, LPP, ERG, MNAT1, NAT2, ATP6V0D2, FGFR1, HACD3, CMTM5, HLA-DRA, FNBP4, EID1, EPB41L2, CD4, VPS26C, ATP8B2, ARFGAP3, SGF29, CDC6, ASB1, ADCY9, FBXO6, DHRS2, ATG16L1, BCLAF1, AHNAK, CEPT1, POU5F1, CCND2, DAP3, CAMKK1, GOT1, BRF2, BCR, AGPAT3, ADH7, DENND2D, CAPZA1, OXNAD1, APOE, NRM, CLK3, CETP, DBNDD2, RORA, ART3, METTL6, BTN2A1, DIDO1, NFE2, CLCC1, BTRC, DAB2IP, GAD1, CHD4, GSTCD, CCDC186, CATSPER4, CCND3, CABIN1, NR1I2, CHMP7, IPMK, SIRAL1, PPIE, CAV2, PTGES3, CNGA1, CPNE7, CENPB, FAM107A, DHX38, MED24, SCARA3, CD68, ADSL, CLPX, FOXR1, CUTC, POLR3G, DNAJB11, SFPQ, GSTM3, NAB1, CRMP1, CEP57, KCNE4, NR5A2, BHLHE40, STMN2, JMJD1C, GP1BA, ABCG5, TNXB, ASPA, HNF1A, DDAH2, BAK1, CD247, CRCT1, CD226, DOK3, CDK7, TGFBRAP1, DGKG, HYOU1, CDK5RAP1, PRC1, ODF2, SEC23IP, CD8B, DBF4, NUP153, MMP9, ARFGAP2, NGFR, CXCR1, ATP5ME, PHF7, POLK, CEP55, GTF2F1, COPS7A, BLVRA, CDK20, MBNL1, LRP2, MAPK8IP1, CLASRP, HCCS, GPSM3, CEP250, CCDC116, BUB1, ACAP1, CIZ1, C11orf65, ANAPC10, NDUFA10, PPP4R2, BACE1, MAN2C1, MKLN1, ADAP2, ADD2, FES, HSPA1B, ASRGL1, FERMT3, S100A14, ABHD16A, IL10, BRAP, CD81, APOC1, ZNG1A, HSD17B8, HOXC13, CHTF18, TAX1BP1, CD58, BTN3A2, CPSF3, HERPUD1, DVL2, BUB1B, GORASP2, ACSL6, DRD2, KCTD10, EREG, DNAJC5, ATG4B, KLC3, ARHGAP29, NT5C1A, DUSP23, DSN1, DYNLT1, ERBB2, DNM1, ATRIP, ABI1, EFEMP1, CYP24A1, PRLR, KIAA1217, ANAPC7, AHSP, PLA2G2E, BCKDHA, EPS15, CD36, CALCOCO2, RAB3A, BANK1, HLA-B, IRF2BPL, GBA1, ATP1A3, TENT4A, EPC2, CPNE1, GTPBP4, LSM2, ADIPOR2, EGLN2, ADIPOQ, NKX2-1, BAG6, CROCC, VEGFA, MATN2, MEIS2, CDK10, CRTC3, NFATC4, HMGN1, GGT7, MAK, CYP1B1, MYB, CCR3, DSG1, IDE, ABCB8, EXOC2, RNF10, BAIAP2L1, C1QTNF9, HELLS, CTSA, HHEX, ASAH1, ERGIC3, AKAP1, EBNA1BP2, EGR2, CLEC12A, AGTR2, ALPK1, GIT2, SMG5, RAD50, EFHD1, NOC2L, MAP3K1, POLR1A, HLA-DPB1, ARL5B, ANTXR1, FRAS1, CD244, FBXL5, PAK6, BANP, ACSM3, JAG1, ASPHD2, SLU7, ATF6B, MTHFR, CDC25A, CBS, NTRK3, GABBR1, FAAH, MAPKAPK2, ADRM1, AHI1, NIT1, CLPB, NCAPD3, GTF2E2, FHIT, FDFT1, CKAP5, INTS11, ATE1, ATAD3A, DYNC1H1, BASP1, IRF8, BRD2, MPC2, FITM2, CD40, EEF1A2, ALK, ODAD1, ANXA1, CDT1, NCOA5, DAPK1, ASIC3, POP5, ENTREP3, ASCC2, CLK2, RAB4B, HACE1, DHX16, CABLES1, SCGB1D2, PPP6R2, GTPBP1, DNA2, DOCK3, ADCY5, ARIH2, NCAPD2, SST, APCS, DNAJB9, RAPSN, PSMD9, OPRL1, APOB, APOBEC3A, HLA-DMB, ACADVL, NBPF3, CPEB4, IGSF21, LIN7C, FUNDC1, AP3M1, C3orf38, CCDC136, RBBP6, GJA1, ETV6, ATP6V0C, MAPT, AP4B1, CORO1B, CD53, HOOK1, ARMC6, KPNA1, PARD6B, ARHGAP1, DGKZ, TNFRSF11B, ACSS2, FLT1, WHR1, SBF1, EHD1, HDAC9, GNAZ, ARSA, AP1G2, BLOC1S1, FAAP100, SFXN3, PRDX5, ADCY8, HLA-C, DDX56, FERMT1, SPRED2, PLXDC2, DUSP11, DNAJA4, CORO1A, CLCN2, HLA-DQA2, DDX17, GSN, CDCA7L, CISD1, DTNB, DYRK4, GPC1, ESR1, CBY1, BEND7, CCR2, CARD11, HERC1, ARFGAP1, CHST12, EGFL8, LAMB1, PPAN, HLA-F, FLAD1, FARP2, LFNG, PHB1, CDC42BPB, CLIP1, AMT, RAB37, ATM, IDS, PFDN6, ERLIN2, MEIS1, ACO2, CABLES2, PICALM, RING1, ASAH2, POP1, HEYL, CDYL, CELSR2, CYP2C9, ZNF174, ANKS1A, ANAPC1, FCMR, IGLL1, CPT1A, PBLD, EFNA1, RAP1GAP, STX18, CHIC2, ATP13A3, CADPS2, AZI2, CACNA1C, HORMAD2, FOXM1, AFMID, ARFGEF2, OPTN, FLYWCH1, PSMA5, DDB1, TIMCC, NR1H3, FLACC1, ARPC2, ITPR1, IFI16, MED20, API5, DUSP14, FKBP1B, TBL2, CCDC51, FAM13A, ACADS, BABAM1, MYH7B, RFC3, BMPR1B, ADRB1, CREG1, HMBS, ARID4B, BLK, IL23R, HDLBP, CRP, TNFRSF10A, FERRY3, NF2, ADA, RBBP8, EDEM2, CRIPT, FEN1, BRMS1L, MTHFD1, CWF19L1, CPVL, CARD9, NCOA6, GLO1, PAK2, GSTM1, RNF141, RGS1, DUSP10, DSG4, IL12B, OPA3, DUS2, ATL1, GAB1, KCTD13, MAPK12, AAK1, TFAP2B, ERC2, CSK, FIP1L1, DOCK2, CCNL2, MADD, RRP1B, BRD1, AEBP2, CUBN, CYP2F1, MAP3K2, CYP1A1, BAZ1B, AR, CHKB, STXBP1, ADAM33, SRM, CKS1B, ADARB1, OTUB1, SYVN1, PANK4, ATP2B2, LAMB2, GNL3, CSF1, DPEP2, BATF2, ARF3, ANK3, ENTPD4, CAPN1, GNAI3, OASL, UGT1A1, APOA4, BICD1, SREBF1, DISC1, KCNIP1, AKNA, HOXC10, KIFBP, CCDC77, SKIC2, FXR2, IKZF1, RALGDS, ACTN1, ATP13A1, DCAF16, ASAP2, C4A, FGF12, NCAPH2, PCIF1, HLA-DPA1, FOXG1, CCDC88A, KCTD17, ARPC5, CARD6, GABRR1, QRICH1, AKT3, ABCA1, SGPP1, USP21, AP3D1, EIF4A1, ABCE1, CAV1, GRB10, MYO18A, CFH, BMF, PBX1, NLGN2, DOT1L, F11R, SCGB1D1, FANCI, ING4, GHR, MACROH2A1, NOS2, TES, KIF21B, ECT2, HCLS1, ADRA2A, HLA-DQA1, CPT1B, ATP5MC1, GATA5, TRAPPC10, MAPK11, ACP5, PEX10, NEIL3, GRHPR, ASH2L, FBN2, CNKSR1, CCL22, CCDC88B, ISLR, CDK5RAP2, HINFP, CASQ2, KMT2A, HLA-E, CYP11A1, CSNK1G3, AIM2, CDK18, CTBP2, ERCC2, NDUFS2, PIGC, AIRE, GGPS1, CCR1, CEACAM21, FDPS, BICRA, AKR1C1, BCKDK, FGF5, LLGL1, CCNL1, ATXN2, C2, CEP152, CPM, CALM3, A4GALT, DYSF, EVI2A, ICAM1, RUNX3, ABCB10, PHF1, SPRY2, NELFE, DHRS9, EPAS1, NFS1, CD19, FLOT1, BNIP1, ENG, FKBP6, EPHB3, DPM2, DCAF6, IREB2, HK1, SOCS2, CKM, HAX1, INTS3, PIGT, MPPED1, ILRUN, DISP3, DGAT2, EMC1, CCL17, CAMSAP1, BMP2, ARPC3, FOXL1, NPC1, PYCARD, LMO4, GOLGB1, CD27, SERPINH1, KNL1, BTBD1, LDLR, NFKBIE, ATP6V1B1, ASNS, FAU, CASC3, EIF3CL, NOD2, FRS3, ADAMTS9, IGF2, CDCA5, MPST, EHMT2, FCER1A, HERC2, AASDHPPT, EIF3I, ETS2, B4GALT4, SH2D4A, DPP6, NLGN1, H1-3, EGFL7, TP53BP1, CASR, MAP2K7, HLA-DMA, G6PC2, FAM131C, ANKRD54, CSTPP1, POLM, B4GALT3, ADAM19, ANAPC5, CLN3, CPSF7, KCNE1, IL13, CCR10, H1-2, FAM110A, MUC1, CRTC2, MCAM, DCP1B, BCL11A, CBX6, RAB14, ADCY7, ESRRA, RAB3GAP1, DEDD, ANXA6, CDH1, AFF4, NXPH2, FOXP4, CAPZB, CDK11A, STX4, CTBP1, DHX9, LGALS1, DRC4, CTSK, ACTN2, GATA3, DDX50, FBXW2, CD86, DACH1, ATXN1, PLCB1, CLIC1, MDC1, ABCF2, ANKRD28, COL1A2, BACH2, ABCG8, GRB7, EDNRA, BTBD9, H2AC1, CBX7, CD274, CCHCR1, NUB1, DOCK7, BAP1, AGPAT1, BET1L, ANO6, PDZK1, CLEC2D, CEP43, HES1, MRPL18, KIFAP3, BARD1, FLNB, MECOM, BNC2, ELN, CSE1L, ATPAF2, CD46, MARK2, KIF3A, CYLD, LYPLAL1, DIABLO, HLA-A, GATAD1, DSC3, NUDCD1, SLC33A1, AQP9, ATG2A, DBNL, BRSK1, ADAM15, DIPK1B, IKBKE, MAP3K3, IL15RA, AK8, ATP2B1, SCN5A, CALM2, CBX3, GGCX, KLRF1, RBM39, TKFC, FCER1G, COX15, ALOX15B, LCMT2, CEBPE, ATXN3, SETD1B, IL33R, BCL3, MCAT, MTCH2, PSMB9, AMDHD2, RAB4A, GYS1, TRMT112, EIF6, DEAF1, RSRP1, ARL2, APEH, GTPBP2, SOCS5, ESRRG, NSD1, IFT27, PLXNA1, LRP1, INPP5E, ESYT1, CBLL1, LEMD3, DUT, AGTRAP, KCTD5, CCRL2, DDR1, POGZ, CAMSAP2, CCNE1, LYRM4, CHD3, RPL13A, CRYAA, MYH6, PRXL2B, CTSH, ATP1A1, ATP2A2, BTD, GFI1B, MICA, COL11A1, AGPAT2, EHHADH, WRAP53, CMAS, DPM1, IGF1, ITLN1, MAF, HSPA1L, ALDH9A1, CEP164, DLG4, COG5, GCK, DOCK8, CNTN2, GRIN2B, TRIM39, ABCC8, KIFC1, MRPL20, SHROOM3, EIF3B, DAXX, AMIGO1, ACE, PTK6, FADS2, ELAVL4, CAP1, SPNS1, CAMKK2, C4BPB, PARP16, CAMK2B, CHRNA3, CDSN, CBLC, NRBF2, BAG3, EPHA10, PPM1E, PLEKHF2
Column: MGG3-8-e1456-s001.xlsx-Table_S4-Unnamed_1
Caption: internal control. The primer sequences used in the qRT‐PCR assay are listed in Table **S17**  Table S1‐S18  Click here for additional data file

Paper: PMC7549611 (part 4 of 7)
